Source: Rummagene, which extracts columns of genes from supplementary tables. Genes are given as human symbols even where the study used another organism, and not in the table's order.

Genes (130): JAG2, NEURL1, MAML2, H2BC26, RPS27A, NEURL1B, H3C1, PSENEN, AGO1, DLL1, HDAC5, FURIN, SIRT6, H2AC6, AGO3, NCOR1, MYC, HDAC8, ST3GAL3, NOTCH3, HDAC10, UBC, AGO2, TLE2, HES1, H2BC9, H2AZ2, RBX1, HIF1A, HDAC9, DTX4, TNRC6B, MOV10, ADAM10, NOTCH1, H2BC12, FBXW7, ADAM17, CUL1, TBL1X, HEY1, NCSTN, HDAC7, H4C1, CDK8, SNW1, DNER, HEYL, E2F1, SKP1, H2AC7, TFDP1, H2AZ1, ITCH, NOTCH2, NCOR2, LFNG, H2AC14, CREBBP, JAG1, POGLUT1, TBL1XR1, POFUT1, PSEN2, H2BC15, TNRC6C, HDAC3, TFDP2, ARRB1, TP53, H2BC3, UBA52, TLE4, H2BC17, MAMLD1, TNRC6A, APH1A, CCNC, MIB2, AGO4, NUMB, CCND1, H2BC13, H2AB1, CNTN1, NOTCH4, EP300, HDAC4, E2F3, H2AJ, DLK1, TLE1, H2BC5, MFNG, DLL4, UBB, MAML1, HDAC2, H2BC21, PSEN1, HDAC6, MAML3, RUNX3, RFNG, KAT2A, KAT2B, APH1B, H2AX, H2BC4, H2BC14, PRKCI, H2BC1, MIB1, H2AC4, TLE3, HES5, H3-3A, ST3GAL6, DTX2, RUNX1, ELF3, ARRB2, H2BC11, HDAC1, HDAC11, HEY2, ST3GAL4, B4GALT1, H2AC20, DTX1
Column: 41525_2023_363_MOESM2_ESM.xlsx-Supplementary_Table_6-Unnamed_31
Caption: We obtained WGS from **1**  Supplementary Tables

Genes (116): OPHN1, MAP2K1, ARHGAP10, ERG, SHC1, ARHGAP8, PIK3CA, RPS6KA4, RASA1, PLCG2, VAV3, SHC2, RAF1, PRKCA, PIK3R1, MAPK1, RAB11B, RPS6KA3, MKNK1, GRAP2, SRF, PDGFRA, MAPK7, MAPKAPK2, FEV, ARHGAP6, PIK3CD, SOS2, PDPK1, ELK4, NRAS, ELF3, RPS6KC1, RPS6KA6, GSK3A, AKT2, MKNK2, CHUK, MAPK8, FLI1, RASA4B, PIK3CB, JUN, ARHGAP26, SPDEF, ARHGAP9, NCK1, RPS6KB1, STAT6, BAD, STAT3, HRAS, PIK3R3, ITPR3, ARHGAP4, ARHGAP1, GRAP, PIK3R2, ERF, MAPK6, PLCG1, SOS1, MYCBP, ARHGAP5, MYC, SRGAP1, ARHGAP12, JAK1, RPS6KA1, ELK1, STAT4, MAPK3, GRB2, MAP2K2, VAV2, ELF2, JAK2, SRGAP3, PKN2, ELF4, FOS, STAT5B, VAV1, PDGFA, RASA2, GSK3B, ELF1, ARHGAP15, RERG, EHF, PDGFRB, ARAF, PIK3CG, STAT2, PIK3C3, NCK2, GABPA, ELF5, RASA4, STAT1, RPS6KB2, PDGFB, IKBKB, ETV3, PIK3R5, ETS1, BRAF, STAT5A, ITPR2, RPS6KA2, JAK3, RPS6KA5, MAPK15, SHC3, ITPR1, ARHGAP42
Column: 41525_2023_363_MOESM2_ESM.xlsx-Supplementary_Table_6-Unnamed_32; 41525_2023_363_MOESM2_ESM.xlsx-Supplementary_Table_6-Unnamed_33
Caption: We obtained WGS from **1**  Supplementary Tables

Genes (399): PRKAG2, SMAD6, LMNA, NRAS, TCF21, PITX2, SMARCD3, FANCC, SOX4, MYH10, NOTCH3, LAMA1, ASXL2, PDGFRA, DZIP1, FTO, NSD3, FOXP4, METTL16, MED20, BRAF, PPM1K, SETD1A, SETD1B, NKX2-6, DAPK3, KMT2D, NODAL, KMT2B, PHYHD1, PEX13, MYH7, KMT2E, NRG1, BCL6, RFX2, PAPOLG, HRAS, KLF13, UGDH, HDAC5, PRDM9, CHD7, SUPT5H, HRG, CBL, ACVR1, EHMT1, PRKAB2, LEFTY2, NOTCH4, IGFBP5, MCTP2, DHCR7, ZNF534, PEX2, B3GLCT, EDN1, SOX9, PRKAR1A, G6PC3, BICC1, ETS2, CRKL, PEX26, KCNQ1, HES1, ATE1, MGAT2, FANCM, FGF8, MYOCD, SEMA3E, ISL1, SOX7, HAND2, FANCB, RAI1, SANBR, USP44, CRELD1, BTC, FBN2, JMJD6, SLC29A3, FOXC1, CTR9, CCT4, MNDA, XPO1, IHH, PEX10, NUB1, TGFBR2, SMAD7, ACVRL1, CCBE1, ELN, HOXA3, CDH2, NKX3-2, ENG, KMT5B, GATA4, BMPR1A, GJA9, EP300, PAX3, MSX1, ZNHIT3, ZNF638, EYA1, AGGF1, COL3A1, GJA1, ANKRD1, EFNB2, FURIN, ZACN, DTNA, ZIC3, CREBBP, HES4, DPM1, BMP10, LEO1, TBX3, FOXH1, FGFR1, NIPBL, PEX6, TSEN15, HAND1, FOXL1, ZNF480, RECQL4, NSD2, NUMBL, SESN1, ASH1L, TBXT, NPPA, ZFPM1, SLC2A10, WDR5, RBM10, CSRP1, VCL, NF1, EPO, AMER1, FANCL, TFAP2B, HDAC1, LRP5, ETS1, ZNF528, HSPG2, DHCR24, PHC1, RPS19, DMRT2, MGP, FOXL2, HDAC9, EPOR, SALL4, VEGFA, ESCO2, CFC1B, SEMA3A, TGFB2, RAI2, BMP6, ANGPT1, NSDHL, DAND5, TP63, MED12, CFC1, RNF20, MYH11, NR2F2, CER1, ADAM17, SH3PXD2B, FANCI, MYH6, SMAD5, DOLK, RUNX2, PEX19, LPIN1, SOX2, ACTA2, GJA8, KMT2A, LRP2, SMYD3, MARK2, ZFPM2, BMP5, PROX1, GDF1, ACVR2B, ID2, TWIST1, GPC3, FANCF, RXRA, JAG1, TAB2, TMBIM4, PTCH2, PCMTD2, PEX12, PHEX, TGFBR1, SETD7, ARX, NKD1, KAT6A, ALX3, TBX20, DPPA4, SMAD9, RNF40, ACTC1, GJC1, NFATC1, VEGFC, MGAT1, ALDH1A1, BMP2, ANAPC10, MYCN, VPS33B, NFATC2, BCL9, FOLR1, HOPX, KRAS, HCCS, SALL1, GATA5, CHRD, TBX5, INAVA, COL6A2, KDM5B, LLPH, MSX2, FANCE, KMT2C, MEF2A, CRX, GJA5, KDM5C, BCOR, BMPR1B, FOXC2, PLAGL1, MAX, FOXF1, BMP4, SOS1, MEOX2, GADL1, ADAMTS10, REL, ATRX, SNX3, GPRC6A, GATA6, FBLN2, NTF3, TEAD1, PCSK5, CHRAC1, PEX5, SEMA3C, HEY2, VCAN, OSR1, PQBP1, FBN1, NKX2-5, VIT, ATP1A2, NTRK3, FANCA, PEX3, MEN1, CRIPTO, NFATC3, SMAD4, STRA6, FANCG, LEMD3, FANCD2, HAS2, ZNF610, ATP4A, MYC, ALDH1A2, ZEB2, PPP3CA, SETBP1, WNT3, SIX6, CLUL1, RAF1, USP34, RAPGEF5, HOXA1, COL6A1, FOXP1, ROR2, MAPK9, TNFRSF21, NEFL, EPHB2, IRX4, TBX1, CITED2, MESP1, BMP7, NSD1, SRF, PTEN, KCNJ2, NUP188, EED, BMPR2, AGMO, FOXA2, COL18A1, MEF2C, KDM5A, HEY1, KDM6A, VCAM1, SNAI1, ATIC, WNT3A, BCL11A, FGD1, FLNB, SUPT3H, PEX1, ECE2, MESP2, KCNE1, FMO5, CHD1L, ACP6, KDM1A, CACNA1C, S100Z, MED13L, BMP1, NRP1, LBR, PCSK6, ROCK2, CRHBP, UBR1, EGFR, EDNRA, HBEGF, EZH1, RARA, MID1, SHOC2, ECE1, SMAD1, COL2A1, SMAD2, TLL1, ATP4B, NFATC4, SUPT6H, CTNNA3, BUB1B, SDC2, CHD8, LEFTY1, IGFBP4, SOX17, DLL3, APOBEC2, SMAD3, PAF1, MAP2K2, CDC73, CLDN7, HUWE1, CUL3, PTPN11
Column: 41525_2023_363_MOESM2_ESM.xlsx-Supplementary_Table_6-Unnamed_34; 41525_2023_363_MOESM2_ESM.xlsx-Supplementary_Table_6-Unnamed_35
Caption: We obtained WGS from **1**  Supplementary Tables

Genes (785): HNRNPC, SYNE4, FLNB, SMARCA2, TIMP2, ATXN7, LSP1, RASSF1, ACTN2, HYPK, HIP1, CKAP2, NPFFR2, TGFB1I1, ACTA1, CDH2, STOM, PJA2, TENM2, FGD4, KRT77, MOBP, CYTH2, TLN2, NOL9, ULBP1, ACACA, RELL1, ZNF174, BCL2L14, KLHL3, TUBB, ALKBH2, SMG7, KRT19, HINT1, ZNF74, EPB41L5, RAPGEF3, SNTG1, MPRIP, GFAP, DNAJA1, POU6F1, MARVELD1, KASH5, HOXA13, APBB3, JAK1, SYNPO, SGCZ, UBXN11, MAPT, TRPC5, KY, SLC30A9, POF1B, CRTAC1, TENM1, PLS1, FRMPD4, SUN2, LRRC26, USP9X, STMN2, PTPN13, KNTC1, PSMD10, DTNBP1, MYLK3, MYOZ3, APC2, ACTA2, ARHGAP33, CTNNA3, KRT16, FRMD6, MTSS2, EPB41L3, HSPB1, SORBS3, BICD1, PRC1, DBN1, CFL2, ARHGDIB, SMTN, PSRC1, PACSIN2, JMY, PSTPIP2, MTSS1, C10orf90, TMSB4Y, CIB1, VILL, PHLDB2, CFL1, AKT1, ACTR6, CALCOCO2, HIP1R, ACTG1, DLG3, EPB41L2, NOSTRIN, MMP14, ZNF175, MYADM, ANK1, PLEKHH1, MFN2, CASK, TUBA8, CAPN2, OPHN1, ARAP3, MED28, CDC42EP4, SNTA1, DHX9, CORO1C, MPP2, RINL, IVNS1ABP, STK39, SRA1, ABLIM1, TMSB4X, CNOT12, KRT80, FES, ANK2, WASF2, FKBP15, TRIM46, BCAR1, MDN1, LCP1, MYL2, KLHL17, PRKCE, BAIAP2L1, KRT4, VCL, IGF2BP1, TLN1, MAP7, RAC1, TRIM9, AHNAK, SMAD7, MYOZ1, SPECC1L, CCSER2, AIF1, SHROOM4, PRKCI, NOD2, TBCB, BIN3, EPS8, CORO2A, ACTN4, TRIM36, CORO6, LYST, OSBPL10, HNRNPR, DLG4, PTPN21, PDLIM5, DICER1, SSH3, FARP2, CABYR, ANLN, CCNA1, AMOT, VPS18, CAP1, PCDH9, SGCD, NUAK1, TNIK, CAPZA2, PPP2R2B, CLNS1A, RAI14, ARHGAP21, RAC2, CPEB4, KLHL41, WASF3, TRIB2, IGHMBP2, FARP1, ZC3H12A, RAB28, BRK1, SLAIN2, RIPK2, SLC2A1, FRMD7, EML1, DCLK2, RHOF, AMFR, ARHGAP4, IFIT5, NCOA5, FGD3, COTL1, LIMA1, PNP, ACTL7A, MYH9, SPTA1, SYMPK, SNTB1, KATNB1, SPIRE2, ZNF804A, FRMD4A, MYO5A, ACTRT1, SYCE1L, BMERB1, FEZ1, CCNB2, ANKRA2, ERMN, EXOC8, NSMF, CDC42EP5, TMSB10, SORBS2, PTPRO, CENPV, TARS1, LANCL2, MTUS1, KAZN, CTDP1, ARHGAP26, GYS2, ALDOA, ZBTB35, KLC1, RUSC1, ARHGAP32, TMEM63B, SGCE, MVP, MAPK1, MYOZ2, PARVB, HSPB7, INPP5D, RBM39, ESRRA, PFN2, RAB22A, PPL, MSRA, MPP1, ZBTB18, ACTL7B, KANSL2, CD2AP, FRMD1, MAP2K6, MCM2, AKAP12, CSRP3, ACTC1, DNMBP, INTS6, EML5, PTK2, TIAM2, NES, RHOA, FGR, SIGMAR1, ADCY10, UTRN, PKP4, RND1, DGKQ, HCK, FGD6, ACTBL2, SSH2, DOCK2, EPB41L1, SDCBP, CAP2, CTSZ, MYLIP, STXBP1, TRIM67, EPB41L4B, FHOD1, DDR2, SLAIN1, CABP1, PICK1, SCNN1D, ARPC2, KLHL27, ODAD4, ADD3, MARK2, SWAP70, PDLIM4, TMSB15B, LMTK2, KIF2B, TNS4, TRIOBP, CCT8, FSCN3, SPIRE1, FMNL1, SAP30BP, KIF21B, RAB5A, PKNOX2, KALRN, ZNF415, CLIC4, NR1I2, NEB, CRK, SHMT2, MRPS23, OTX2, CBL, ARPC3, PGM1, TUBB1, CNN2, THAP6, RIN1, PFN3, AKAP13, HTRA2, PANX1, MAP7D2, PPP1R42, FRMPD1, CDK5, NSFL1C, NDEL1, ARHGEF2, DSCAM, ABI1, JUP, MAD1L1, ACTRT2, MYO9B, RAPH1, SVIL, JAK2, ARHGEF18, CTTN, PLEKHH3, HAX1, DNAJC24, TBCEL, CDC42EP2, TNS1, SPTAN1, GYPC, RIMBP3, DMTN, S100A12, NOTCH3, ABCB4, ARHGDIA, PARVG, PCIF1, FYN, MYO1B, MAPRE2, SPAG4, PDLIM1, LMOD2, ITGB1BP1, ARC, DNAJA3, CLK3, LRRK2, P2RX7, TPM1, KRT13, CENPQ, CORO1B, SPTBN2, EVL, INA, EPB42, NOS1, MYZAP, PTK2B, PSTPIP1, CDK5R1, TUBB4B, SRC, DES, RIMBP3C, MAPK6, GABARAP, ACTN1, DPYSL3, SSH1, STMN4, FAAH, ITGA3, DAPK3, FRMPD2, ABRA, TAF1A, SHROOM3, NOS2, LLGL1, BIN1, CALD1, FKRP, PLEK2, NOS3, WASL, CASP8, ABI2, SYNJ2, S100A9, SYNPO2, CORO2B, SRCIN1, MAGEE1, CCT3, TRMT10A, GPHN, CTNND1, TBCA, MAST1, CORO1A, GAS2L2, FMN1, EVPL, GAS2L3, FGD2, LRRFIP1, KIF5A, VIM, APC, FER, PREX1, DDX20, SGCG, RAC3, CDC42BPB, TEK, BAIAP2L2, TUBA1B, TPM4, TTC17, AMPH, VAPA, CTNNA2, EML3, DNAJC7, WIPF1, CXADR, RNF128, DSTN, TPX2, MACF1, KITLG, VPS41, PTPN7, TYK2, SLC4A1, ENC1, PLEC, TAOK2, ARMC7, TACC1, NRP1, FGD5, NR1I3, PGM5, LRRTM1, ROCK1, SNCA, NRSN1, CHP1, NPM3, ANKRD23, MAP7D1, HOXC8, TUBB4A, ARPC5, ACTRT3, LASP1, RUFY3, KRT1, PRSS41, APP, ERC2, STRBP, DHCR24, CDC42EP1, AAMP, TOR1A, CTNNAL1, BAIAP2, ZNF268, VASP, ABL2, NDOR1, ACTL9, TRIP6, HAUS3, MYH14, PREPL, DNM2, MAP7D3, ZNF185, ARL6IP5, ALOX15B, ACTR1A, PCLO, EPPK1, SIPA1L1, SPTBN1, EPB41, SH3KBP1, LRPPRC, KIF20B, ARHGAP39, MISP, CCIN, H1-0, UACA, EPB41L4A, ZNF397, PLEKHH2, KRT8, MAEA, SPTBN4, TEX35, FSCN2, CKAP4, ARPC1A, ACKR2, DCTN1, ARHGAP24, MAP3K12, INO80, TUBA3C, STK17B, TUBB8, THY1, PARVA, CCDC6, CNR1, CLIP1, LDB3, EHD2, TMOD2, MPZL2, TMSB15A, FSCN1, TBC1D21, ALS2, DCX, MARCKS, CYS1, CAPZA1, CNN3, GPRIN1, SYNE1, APBB2, AKAP4, PINK1, KLHL20, SPRY2, APBB1, MSN, GAN, CASS4, PMS2, ANG, KRT17, KNSTRN, CLIC5, WAS, SYNE3, KLHL1, TOPBP1, AUTS2, PTPN3, TACC3, DAG1, PTPN4, SHROOM2, KATNIP, CENPE, GAS2L1, GAPDH, KIF18A, YES1, TPM3, SSPN, DAPK1, MID1IP1, LRIG2, RDX, IGF2BP2, PEAK1, FLT1, FNBP1, MYOT, LZTS3, CDC42SE1, INPPL1, PPP2R1A, PDLIM3, APBB1IP, PFN1, FRMD4B, DDX60, KCNC3, TCHH, KIF5B, CORIN, TWF1, AFAP1, ACTL8, TRIP10, MCF2, FGD1, TUBA3E, SKA1, FILIP1, PTPN14, POLR2C, MAST2, ADAM17, NME9, JAK3, PFN4, FGF13, MARK4, EZR, ARPC1B, DEF6, MYO1A, SNX5, DOCK7, NDRG1, SGCB, TEC, ENAH, WASF1, EDA, SUN3, KLHL2, CTNS, ABL1, DLC1, FLOT1, IP6K2, ARHGAP35, SYNPO2L, LRRC10, SGCA, BASP1, CCDC120, ARHGAP6, PPP1R18, KANK4, EXOSC4, INPP5J, EML4, ENKD1, TMOD1, SPAST, PPP2CA, PALLD, NUDCD2, SETX, PDXP, KEAP1, NF2, ORAI2, IQGAP1, ACTR1B, SPTB, FRMD5, SELE, PAWR, GDPD2, DST, FRMD8, RIMBP3B, TPM2, SLC7A11, RARA, ABLIM2, CAPZB, ACTB, GNG12, CDC42SE2, GAS2, GDPD5, MARK1, SLC1A6, MYO1E, SNTG2, CAV3, LMOD1, FMN2, RHOQ, STMN3, EEF1A1, FRMD3, EML6, TAX1BP3, SIRT2, NGEF, CTTNBP2NL, NEXN, AIF1L, TRPC4, S100A8, TRAF4, ALDOC, TACC2, MAPK3, TUBB6, CLDN5, KIF2C, PKN2, PTBP2, CRYAB, ACTR2, PLS3, KLHL4, CAPZA3, MLPH, RIGI, CNN1, STOML2, FOXA3, PDLIM7, HSBP1, SLC23A1, CDK16, SNTB2, TRADD, KLHL5, WIPF2, DENND2A, GTF2F2, NDRG2, TSHZ3, KPTN, CTNNA1, CDC42EP3, FLOT2, WIPI1, GBP2, TWF2, KLHL14, IQGAP2, RASGRF1, PDLIM2, BSN, ZBTB49, TAF5, SDF4, DCTN2
Column: 41525_2023_363_MOESM2_ESM.xlsx-Supplementary_Table_6-Unnamed_36
Caption: We obtained WGS from **1**  Supplementary Tables

Genes (792): ACTC1, CCT8, ACTN1, FSCN2, HSBP1, ADCY10, MTSS2, EML4, CLIC4, FRMPD2, DCX, BRK1, BCL2L14, SIGMAR1, NR1I3, EPB41, PAWR, DCLK2, PFN3, RIPK2, ZNF174, CYTH2, ORAI2, CASS4, TACC3, TNIK, ZNF415, EPB41L1, ZC3H12A, PNP, PJA2, TNS1, KLHL41, CBL, FRMD4A, PSRC1, ACTR1A, TMSB15C, HCK, RHOF, CCNB2, TUBA3E, AMFR, LDB3, EVPL, BCAR1, CORIN, KLHL20, USP9X, ARHGAP32, GAS2L3, PDLIM2, TACC1, KIF2C, ARPC1B, CDC42EP3, KPTN, SGCE, PMS2, ARHGAP33, CDK5, SYNE3, FKBP15, ENAH, IGF2BP1, GAS2L2, EML1, MAST1, MARCKS, SLC30A9, TRIM67, TMOD1, FOXA3, LASP1, NDEL1, NUAK1, SPTB, RHOQ, DBN1, THAP6, CCT3, CTNNAL1, TEX35, RAC2, TRADD, TMEM63B, CTDP1, SGCD, ESRRA, MARK2, SRCIN1, KLHL27, SKA1, CDC42EP5, RIGI, HOXA13, TMSB4X, TACC2, ACTR1B, HIP1, MAPK3, FEZ1, ITGB1BP1, ACTL7A, PPP2R2B, ODAD4, MMP14, VILL, CORO2B, MPP1, PREPL, SNX5, GAS2, CLIC5, CCNA1, CASK, PACSIN2, RASSF1, ARHGEF2, CCIN, TMOD2, TBC1D21, GYS2, MDN1, ARHGAP24, RINL, STK39, BAIAP2L2, ARHGAP4, SRA1, TRPC4, BICD1, ABLIM1, GAPDH, PRSS41, TAX1BP3, STOM, MYO5A, SH3KBP1, PTPN21, EZR, PHLDB2, ADAM17, CLK3, FILIP1, ABI2, TIMP2, HSPB7, MYZAP, ENC1, CNN2, PTPRO, HNRNPC, GNG12, SNTB2, DEF6, OSBPL10, MARK4, ANK2, RIN1, MCF2, AKAP12, RHOA, FRMD5, PICK1, ABLIM2, MLPH, SLC4A1, DCTN2, TOPBP1, KANSL2, ENKD1, SPTBN4, SLAIN2, SMTN, TOR1A, CCDC120, PLEKHH1, LYST, MYLIP, RAC3, FGD5, SEPTIN10, ARHGAP26, PGM5, ARHGEF18, ACTRT1, ZNF175, TRIB2, EXOSC4, HTRA2, EXOC8, NOSTRIN, CORO1C, S100A9, TPM4, INO80, SMAD7, MFN2, TGFB1I1, DNAJA3, PPP2CA, STOML2, VASP, MYH9, PCLO, NOS1, NOD2, CYS1, TRIM36, DHCR24, EML6, RARA, MTSS1, MYOZ3, STMN4, SPIRE2, FSCN1, GYPC, FYN, FARP1, FMNL1, EPB41L3, FGD3, FLOT1, MYO1A, ZNF185, SLC7A11, NSMF, ABL1, SWAP70, SHROOM3, PKNOX2, EPB42, CAP1, CALCOCO2, TMSB4Y, MVP, SPIRE1, LRRK2, SNTG1, KLC1, SSH2, KATNB1, CTNNA3, ACTN2, ARPC1A, KRT77, ITGA3, FRMPD1, FLT1, AFAP1, TRIP10, PDXP, NUDCD2, ACTA1, TRIM46, FMN2, ALOX15B, CTNNA1, ADD3, CAPZA2, TUBA1B, AIF1L, POLR2C, TWF2, CFL1, ARAP3, SPRY2, CRYAB, CHP1, CDC42SE2, FGD6, DNAJA1, EPS8, SAP30BP, ANKRA2, KY, RAPGEF3, CIB1, PGM1, SHROOM2, MAST2, TUBB6, ERMN, ACTRT3, CFL2, MYL2, ZBTB35, TUBB1, TYK2, CTNS, DOCK2, SYNJ2, DNM2, HAUS3, LMOD2, RAI14, ALS2, APBB2, ANKRD23, IQGAP2, ARHGAP21, PALLD, CASP8, RDX, HINT1, VCL, RND1, PRKCI, JAK2, LRIG2, NEXN, NOTCH3, ABCB4, LCP1, JMY, TAOK2, LMOD1, ZBTB18, APC, RUFY3, PTBP2, TENM2, ZNF804A, AMPH, SORBS2, MYOT, KLHL3, ARMC7, NR1I2, TEC, SGCG, KRT80, CNN3, CDC42EP2, WIPI1, MAP7D2, RAC1, PTPN14, KNSTRN, NCOA5, CENPQ, PTPN13, LRRTM1, SRC, CTTNBP2NL, GDPD2, SUN3, INTS6, CORO6, SORBS3, TLN2, SLAIN1, ZNF74, APBB1IP, KAZN, MAD1L1, CDC42SE1, ACTB, SNTB1, ACTR6, CAPZB, GAS2L1, SGCB, WASF3, SHMT2, MSN, POF1B, MYLK3, RAB22A, FES, DLC1, MACF1, CDK16, STRBP, SUN2, NDRG2, KRT19, KIF20B, SSH3, UTRN, ACTL7B, NPM3, FRMD4B, PDLIM3, APBB3, MPP2, RAB28, UACA, EDA, PPP1R18, GPRIN1, P2RX7, SGCA, MAP3K12, SNTA1, NEB, ERC2, RUSC1, KRT17, DPYSL3, CABP1, LRRC10, FRMD3, EHD2, LLGL1, SGCZ, KIF2B, MID1IP1, EPB41L5, NRSN1, PLS1, ABI1, CAP2, PPP1R42, NF2, PKP4, AUTS2, DAPK3, KRT16, KEAP1, KLHL1, AMOT, OTX2, ACTRT2, ARPC5, MAP7, SIPA1L1, SEPTIN9, YES1, SPTBN2, KITLG, LANCL2, BAIAP2, KASH5, TRPC5, EML3, CDC42EP4, BMERB1, LZTS3, PTPN4, FER, RNF128, STMN3, GFAP, CAPZA1, SNCA, WASL, VIM, TSHZ3, HSPB1, ROCK1, ACTL8, SVIL, C10orf90, FGD4, ARHGDIA, CALD1, ZNF268, MYOZ2, KCNC3, SHROOM4, JAK3, EVL, MAPK6, ARHGAP6, KLHL14, CTNNA2, TWF1, PINK1, INA, NOS2, COTL1, TBCEL, STXBP1, TCHH, FRMD1, NME9, CAPZA3, ANLN, KIF5B, ACTL9, TRAF4, DAPK1, ABRA, DNMBP, TRIP6, JUP, KANK4, PDLIM4, KALRN, MSRA, SYCE1L, IQGAP1, DTNBP1, PTK2, THY1, ARPC2, CRTAC1, ABL2, SETX, DDX60, TUBB8, CKAP2, FMN1, SYNE1, TAF5, TRMT10A, TBCA, KLHL5, LRPPRC, PDLIM7, SYMPK, SCNN1D, NDRG1, CCDC6, STMN2, FGD2, LMTK2, MCM2, PPL, CNR1, CCSER2, EML5, STK17B, HIP1R, ULBP1, RBM39, WIPF2, FRMD6, DAG1, APP, APBB1, FGF13, TMSB15A, FRMD7, KATNIP, GPHN, SSPN, LRRFIP1, INPP5D, SYNPO2L, CDC42BPB, FAAH, SLC23A1, PDLIM5, ARHGDIB, HAX1, SMARCA2, AKAP13, TARS1, ARL6IP5, KLHL4, ANG, SDF4, GAN, SPAST, PLS3, CLNS1A, LIMA1, SLC1A6, TLN1, MYOZ1, NPFFR2, DSTN, TRIOBP, MYH14, SIRT2, PCIF1, CENPV, PSTPIP2, MAP7D1, VAPA, MYO1B, LRRC26, NOS3, FLOT2, FLNB, PFN2, FKRP, MAP2K6, MYO9B, MOBP, PCDH9, MAPK1, BSN, CNN1, TENM1, FSCN3, HNRNPR, SSH1, GDPD5, CKAP4, SPTA1, DNAJC7, NES, TAF1A, IGF2BP2, VPS18, S100A8, SEPTIN14, DCTN1, IGHMBP2, MPRIP, RASGRF1, KRT4, MAGEE1, PARVG, CORO2A, RIMBP3C, CTSZ, SDCBP, CDH2, ACTR2, FRMD8, CDC42EP1, PEAK1, IFIT5, MYADM, ANK1, EPB41L4B, MED28, MAPT, WIPF1, CRK, KIF18A, TEK, AAMP, BAIAP2L1, GTF2F2, PTPN7, KLHL2, PSTPIP1, ARPC3, HOXC8, DHX9, PLEK2, DLG3, DOCK7, CORO1A, EPB41L2, FNBP1, MARVELD1, TUBA3C, KLHL17, CLDN5, ACTA2, WAS, RIMBP3B, SPECC1L, IP6K2, KIF5A, CTTN, ARHGAP39, CD2AP, SPAG4, SLC2A1, NRP1, WASF2, MARK1, DMTN, RELL1, ACTBL2, TPM2, DENND2A, BIN1, PARVB, WASF1, CPEB4, CLIP1, ARC, TRIM9, PFN4, LSP1, SYNPO, DDX20, AKT1, TMSB15B, CSRP3, CNOT12, KNTC1, RAPH1, INPPL1, SEPTIN5, SEPTIN8, JAK1, SPTBN1, CENPE, MAP7D3, TTC17, PLEKHH2, FRMPD4, SNTG2, AHNAK, EPPK1, CAV3, PRC1, SYNPO2, KIF21B, TPM3, PREX1, APC2, ALDOA, SYNE4, GABARAP, AKAP4, CABYR, TUBB4A, CTNND1, CAPN2, NOL9, MPZL2, TUBB, ACTG1, FGR, ALKBH2, KRT8, FGD1, TIAM2, PANX1, MISP, PFN1, DDR2, CXADR, KRT13, ARHGAP35, TMSB10, EPB41L4A, ACTN4, PTK2B, TNS4, TPX2, TPM1, KRT1, MYO1E, CORO1B, DES, BASP1, DICER1, PARVA, NDOR1, ATXN7, PTPN3, DGKQ, POU6F1, OPHN1, BIN3, CDK5R1, ZNF397, HYPK, FARP2, VPS41, AIF1, SEPTIN4, EEF1A1, PKN2, PLEKHH3, SPTAN1, ACKR2, MTUS1, ALDOC, TUBB4B, IVNS1ABP, MAEA, H1-0, MRPS23, RAB5A, PSMD10, TUBA8, UBXN11, DLG4, FHOD1, SMG7, DSCAM, GBP2, NGEF, NSFL1C, ZBTB49, S100A12, RIMBP3, DST, SELE, PPP2R1A, TBCB, DNAJC24, PRKCE, PLEC, ACACA, INPP5J, PDLIM1, MAPRE2
Column: 41525_2023_363_MOESM2_ESM.xlsx-Supplementary_Table_6-Unnamed_37
Caption: We obtained WGS from **1**  Supplementary Tables

Genes (215): H1-4, H4C8, H2BW1, CENPP, ASF1B, OIP5, H2BC17, SUV39H1, H4C2, H2BC8, LIN54, H3-3A, H2AC25, SHPRH, MBD2, HMGA2, PHF2, NFE2, CENPL, PRDM9, CHAF1B, H2BW2, TSPY4, H2AB1, H3-3B, H2BC9, CTCF, CENPA, CENPI, GRWD1, H2BC13, H1-8, RUVBL1, SMARCD3, TLK2, SMARCD2, POLE3, H4C13, H4C4, CDKN2A, CDAN1, NAP1L5, H2BC18, HMGB1, MCM2, RESF1, PADI4, DNMT3A, H2BK1, H2BC15, CABIN1, CENPM, H2BC7, H3C3, SETDB2, H3-4, PPHLN1, TAL1, H3C1, RBBP4, H3C11, H2BC3, H1-3, H1-6, TSPY10, NAP1L2, H3C6, SET, H1-0, SETDB1, H1-10, CENPS, AICDA, H2BC11, H4C9, BAHD1, H3C15, DAXX, CENPQ, UBN1, CENPH, H4C11, H3C8, H2BC12, HJURP, NAP1L1, SPTY2D1, TPR, BAZ2A, PAF1, H4C6, H3C2, H4C15, HAT1, MIS18BP1, ARID2, TSPYL2, CENPW, CENPT, ARB2A, NASP, MACROH2A1, H4C7, SART3, H2BC6, TRIM28, H2AB2, H2BC10, H2AB3, H2BC1, H4C3, H1-2, CENPU, HIRA, H2BC14, TLK1, RRP8, TET1, BEND3, ZNFX1, CENPN, ATRX, H4C14, HELLS, RSF1, SIRT2, CENPC, H1-1, TSPY8, SETSIP, SUPT16H, H3C13, SMARCA5, H2BC12L, BAZ1B, M1AP, SMARCE1, DNMT1, TSPYL5, APOBEC1, SMARCC2, ZNF304, H3C4, H3C10, PADI2, SOX9, HP1BP3, SMCHD1, SMYD3, SIRT1, ANP32B, H3C14, CENPK, HIRIP3, SUV39H2, SMARCB1, SMARCA4, H2BC21, NOC2L, TNP1, CHD3, EZH1, MIS18A, NAP1L4, ITGB3BP, H2BC5, ASF1A, MAP1S, SMARCC1, H4C1, RBBP7, H2BC4, HMGA1, H4C5, SIRT6, MBD3, MTA2, CHAF1A, PHF8, KAT6A, H3C12, IPO4, MPHOSPH8, TSPYL6, HMGB2, TP53, KNL1, NRDE2, NPM1, HDAC1, NAA60, PARP10, CENPO, CENPV, MORC2, H3C7, H2AX, ARID1A, NAP1L3, CENPX, H1-5, TSPYL1, SMARCD1, HDAC8, TSPY3, TSPY2, TSPYL4, MACROH2A2, TSPY1, BRD2, H4C12, ATF7IP, H2BC26, KAT6B, TASOR
Column: 41525_2023_363_MOESM2_ESM.xlsx-Supplementary_Table_7-Unnamed_1
Caption: We obtained WGS from **1**  Supplementary Tables

Genes (206): CENPT, CENPS, ZBTB1, KDM4C, CHRAC1, ZNHIT1, POLE3, PABPC1L, PAK1, TPR, APOBEC1, RB1, SMARCE1, H3C15, MTA2, H4C4, KDM5B, KDM4B, SOX9, PIH1D1, ACTR5, INO80, BAZ2A, H4C5, TADA2A, KAT2B, TNP2, HELLS, SATB1, SMARCA5, ACTL6A, SETDB1, H4C8, VPS72, HCFC2, RUVBL2, KDM5C, CENPW, HNRNPC, MPND, H3C4, CBX3, H3C14, ACTR6, H3C11, ARB2A, ESR1, MORC2, MIS18A, BPTF, KDM6A, TAF6L, MPHOSPH8, KDM6B, H4C13, SIRT6, KDM4A, CENPN, CENPO, ATF7IP, SYCP3, PSME4, NASP, BAZ1B, MYSM1, H4C11, KDM5D, BRDT, DMAP1, HDAC4, H3C6, ARID1B, H4C15, HJURP, TOP1, CENPX, CDKN2A, ARID1A, ACTB, CHD7, GATAD2B, H3C1, OIP5, ZNF304, ITGB3BP, CENPI, CENPA, KDM5A, JARID2, NPM2, SMYD1, KDM4E, H4C2, H3-3B, ZNFX1, SETDB2, NUDT5, DAXX, RNF8, EZH1, H3C3, HDAC1, MYC, CECR2, CENPV, CENPL, GATA3, SMARCC1, H3-3A, SMARCA2, SMARCD2, RERE, CHD1L, SPTY2D1, TNP1, ACTR8, NPM3, DNMT3A, RBBP7, SMARCAD1, H3C10, PPHLN1, CENPP, HDAC2, KNL1, H4C3, H4C12, BAHD1, PADI4, INO80C, CENPM, SUV39H2, ERCC6, AICDA, INO80B, MYB, HMGA1, CENPQ, CHD3, BAZ1A, SMARCA4, CHD4, SMARCD3, HMGA2, SRCAP, HDAC5, DNMT1, SIRT1, SCMH1, CENPC, SMARCB1, RESF1, H3C7, TASOR, BAZ2B, SMARCA1, TP63, MIS18BP1, CHD5, H3C2, H4C1, MBD3, CENPU, SMARCD1, ANP32E, NPM1, H4C9, FOXP3, SIRT2, H4C14, H4C6, CENPH, FOXA1, NRDE2, ATRX, RBBP4, SATB2, RUVBL1, RRP8, MBD2, GATAD1, CHD8, TADA2B, PIWIL1, ACTL6B, INO80E, SUV39H1, SMCHD1, KAT2A, H3C12, BEND3, RSF1, CENPK, DR1, ZBTB7A, KDM4D, HCFC1, H3C8, TET1, H2BC1, H3C13, SMARCC2, PHF8, TRIM28, PBRM1, PHF2
Column: 41525_2023_363_MOESM2_ESM.xlsx-Supplementary_Table_7-Unnamed_2
Caption: We obtained WGS from **1**  Supplementary Tables

Genes (72): H2AC13, H2AZ2, ATAD2B, EZH2, PPM1D, H1-4, HMGA1, H2AC7, MECP2, PCGF1, BMI1, MACROH2A2, MORF4L2, HDAC5, DYDC1, H2AP, H1-5, H2AC1, H2AC16, UBE2B, DOT1L, PCGF2, H2AC21, H2AC11, H1-3, H1-1, RIF1, H2AC25, SIRT1, H2AC6, CTBP1, H1-10, HDAC2, H2AC20, SIRT2, CDC45, H2AB3, UBR2, DYDC2, H2AC4, H1-2, SIN3A, H2AC18, H2AC8, H2AC19, H1-6, H2AZ1, KMT2D, MORF4L1, SMCHD1, H1-0, MSL3, DPY30, H2AC12, H1-8, HAT1, H2AC17, MIER1, HMGB1, TNP1, ASF1A, MACROH2A1, H2AX, MTHFR, H2AC15, EZH1, H2AB2, H2AJ, ATAD2, EED, SIRT6, H2AB1
Column: 41525_2023_363_MOESM2_ESM.xlsx-Supplementary_Table_7-Unnamed_3
Caption: We obtained WGS from **1**  Supplementary Tables

Genes (273): KDM4C, JADE3, PRMT1, MCRS1, KAT2A, H2BC10, H2AC19, MBIP, SMYD2, KDM5A, H2AC21, H3C7, PBRM1, NCOA2, H4C15, KDM5B, H2BC4, TBL1X, NCOA1, REST, KANSL3, NFKB2, ENY2, JMJD6, ING3, SMARCB1, BRWD1, H2BC7, H3C6, RBBP5, PHF2, BRD8, ARID1B, H3C3, ELP1, KDM1B, PHF8, KDM6B, SUPT20H, SAP130, EED, ACTL6B, KAT2B, TAF12, PADI6, ACTB, CCND1, TAF5L, H4C11, MTA1, RUVBL2, MECOM, WDR5, H2BC13, H2AZ1, NCOR1, H2AC14, ARID4B, H2BC8, ASH1L, HDAC3, H2AC17, CDK4, MEAF6, EPC1, H2BC26, RELA, H2BC17, KAT14, H3C12, NSD3, BRPF3, TADA2A, BRPF1, PADI3, KDM4B, ELP2, ELP3, HDAC2, KDM2B, KMT2A, SMARCA4, MTA2, PHF21A, TRRAP, H2BC3, KDM7A, H2AC12, ATF2, SMARCE1, MBD3, JAK2, USP22, H4C13, KAT6B, SUDS3, SAP30L, H4C4, SETDB1, SETD1A, SMARCC1, H2BC12, TAF10, CHD3, H2AC11, KDM4D, H3C10, AEBP2, KDM1A, TADA1, RPS2, HDAC1, H2BC6, H2BC14, SUV39H2, H2AC13, ARID5B, ACTL6A, EZH2, KAT8, H4C6, H3C4, H2BC11, PAX3, MSL2, SGF29, TAF9, DPY30, MRGBP, MTA3, H2BC18, SUV39H1, ING4, H2AZ2, H2AC15, H4C5, KMT5A, DNMT3A, H4C9, NSD1, SETD7, KAT6A, HMG20B, SETDB2, CARM1, H3C11, TBL1XR1, H2BC9, COPRS, PADI1, KDM5C, YEATS4, RUVBL1, H2AC6, ELP5, EHMT2, MORF4L2, H2BC21, H2AC7, KDM3A, ARID2, HAT1, SUPT3H, H3C2, MSL3, GPS2, EHMT1, SUZ12, ARID4A, KDM5D, ELP6, PHF20, RIOX2, KMT2E, NFKB1, GATAD2A, PRMT6, WDR77, PRMT3, H2AX, SUPT7L, TADA3, NSD2, CREBBP, ING5, TADA2B, DR1, VPS72, EP400, HDAC8, YEATS2, KDM4A, BRD1, KANSL1, ATXN7L3, NCOR2, PRDM16, UTY, KMT5C, H4C14, SETD2, KAT7, KDM3B, RBBP7, DMAP1, EP300, PRMT7, H3C8, SETD3, H2AC8, CLOCK, KMT5B, KANSL2, ATXN7, H4C2, H4C3, H3C1, JADE2, KDM6A, H4C8, H2AC16, MORF4L1, SAP18, PRMT5, H4C12, H2BC1, H2BC15, SMARCC2, BRMS1, PADI4, KMT2B, ATF7IP, SMARCD3, PADI2, ZZZ3, SMARCA2, H2AC25, H2AJ, HCFC1, H2AC1, MSL1, KMT2C, H2AC18, SMARCD1, H3C15, GATAD2B, KMT2D, H2AC4, H4C1, ASH2L, SETD6, PRDM9, SMYD3, TAF6L, ARID1A, ELP4, KAT5, SMARCD2, H3C13, HDAC10, SETD1B, RCOR1, JADE1, RBBP4, CHD4, KDM2A, DOT1L, H3C14, H2AB1, H2BC5, SAP30, OGT, H2AC20
Column: 41525_2023_363_MOESM2_ESM.xlsx-Supplementary_Table_7-Unnamed_4
Caption: We obtained WGS from **1**  Supplementary Tables

Genes (75): TBL1X, BCL6, TBL1Y, MSL3, HDAC10, SIN3B, BRMS1L, PHB1, JDP2, ZBTB7B, SIRT6, MTA1, MTA2, TBL1XR1, BAZ2A, HDAC5, CAMK2D, UCN, SIRT3, PRMT6, SFPQ, MAPK8, TRERF1, SREBF1, PER1, MTA3, SMARCAD1, HDAC9, SDR16C5, HDAC2, RCOR2, HDAC1, CTBP1, NIPBL, HDAC4, PRKD2, TADA3, HDAC3, SKI, AKAP8, SIN3A, RCOR3, RBM14, MIER1, SPHK2, ING2, HDAC6, FOXP3, MIDEAS, ZNF541, VEGFA, REST, KDM5A, SIRT7, LRRK2, USP17L2, PINK1, HDAC11, MORF4L2, RCOR1, TP53, MORF4L1, AKAP8L, BRMS1, ELK4, PRDM5, PER2, MIER2, HDAC7, PRKD1, C6orf89, SIRT2, SIRT1, SUDS3, HDAC8
Column: 41525_2023_363_MOESM2_ESM.xlsx-Supplementary_Table_7-Unnamed_5
Caption: We obtained WGS from **1**  Supplementary Tables

Genes (23): USP16, ENY2, BAP1, TRRAP, USP7, SUPT3H, ASXL1, UIMC1, MYSM1, USP51, ATXN7L3, USP36, USP22, USP15, KAT2A, ATXN7, USP21, EPOP, USP49, BRCC3, USP3, SART3, TAF10
Column: 41525_2023_363_MOESM2_ESM.xlsx-Supplementary_Table_7-Unnamed_6
Caption: We obtained WGS from **1**  Supplementary Tables

Genes (16): NAA40, MORF4L2, ACTL6A, RUVBL2, DMAP1, EPC1, RUVBL1, MEAF6, SPHK2, ING3, MORF4L1, EP400, BRD8, YEATS4, MSL3, TRRAP
Column: 41525_2023_363_MOESM2_ESM.xlsx-Supplementary_Table_7-Unnamed_7
Caption: We obtained WGS from **1**  Supplementary Tables

Genes (8): PCGF2, TRIM37, PCGF5, RNF2, PCGF1, PCGF3, PCGF6, BMI1
Column: 41525_2023_363_MOESM2_ESM.xlsx-Supplementary_Table_7-Unnamed_8
Caption: We obtained WGS from **1**  Supplementary Tables

Genes (6): OTUB1, RNF168, RNF8, OTUB2, UBR5, TRIP12
Column: 41525_2023_363_MOESM2_ESM.xlsx-Supplementary_Table_7-Unnamed_9
Caption: We obtained WGS from **1**  Supplementary Tables

Genes (17): DDB2, PCGF6, PCGF3, PCGF2, BCOR, PCGF5, RNF2, CUL4B, RNF168, BMI1, KDM2B, PCGF1, TRIM37, SKP1, DDB1, RING1, RYBP
Column: 41525_2023_363_MOESM2_ESM.xlsx-Supplementary_Table_7-Unnamed_10
Caption: We obtained WGS from **1**  Supplementary Tables

Genes (5): HMGA2, MST1, DCAF1, RPS6KA5, ZMPSTE24
Column: 41525_2023_363_MOESM2_ESM.xlsx-Supplementary_Table_7-Unnamed_11
Caption: We obtained WGS from **1**  Supplementary Tables

Genes (26): UBE2B, TRIP12, PCGF6, RNF8, DDB1, OTUB2, PCGF2, RYBP, BMI1, PCGF3, UBE2A, PCGF1, DDB2, UBR5, DTX3L, RING1, TRIM37, RNF2, KDM2B, SKP1, UBR2, PCGF5, BCOR, RNF168, OTUB1, CUL4B
Column: 41525_2023_363_MOESM2_ESM.xlsx-Supplementary_Table_7-Unnamed_12
Caption: We obtained WGS from **1**  Supplementary Tables

Genes (12): CDC73, RNF20, PAF1, UBE2E1, DTX3L, WDR70, RNF40, LEO1, CTR9, WAC, RNF8, CDK9
Column: 41525_2023_363_MOESM2_ESM.xlsx-Supplementary_Table_7-Unnamed_13
Caption: We obtained WGS from **1**  Supplementary Tables

Genes (60): JADE3, PHF14, LDB1, TAF10, TADA3, SIRT1, SGF29, NAP1L2, DR1, CHEK1, TADA1, WDR5, TADA2A, KMT2A, SUPT3H, ING4, SMARCB1, IRF4, KAT2B, BRCA1, POLE3, TRIM16, CRTC2, NAA60, TAF5L, LIF, TAF6L, GATA3, SPI1, MAP3K7, TAF9, ING5, BRPF1, KAT6B, ZNF451, SUPT7L, MBIP, WBP2, JADE1, MEAF6, TAF12, KAT2A, PIH1D1, JADE2, KAT14, KAT6A, PER1, YEATS2, BRD1, KAT7, BRCA2, TAF5, SPHK2, SMAD4, LEF1, BRPF3, MCM3AP, MYOD1, SIN3A, PIWIL2
Column: 41525_2023_363_MOESM2_ESM.xlsx-Supplementary_Table_7-Unnamed_14
Caption: We obtained WGS from **1**  Supplementary Tables

Genes (19): PER1, SFPQ, HDAC6, HDAC3, SMARCAD1, PER2, SIRT6, HDAC5, SIRT7, HDAC2, HDAC9, HDAC7, HDAC11, HDAC1, SIRT2, HDAC8, SIRT1, HDAC4, ELK4
Column: 41525_2023_363_MOESM2_ESM.xlsx-Supplementary_Table_7-Unnamed_15
Caption: We obtained WGS from **1**  Supplementary Tables

Genes (14): BRD1, SIRT1, KMT2A, PIWIL2, ING5, PHF14, GATA3, NAP1L2, KAT7, BRPF3, KAT2A, MEAF6, WBP2, BRPF1
Column: 41525_2023_363_MOESM2_ESM.xlsx-Supplementary_Table_7-Unnamed_16
Caption: We obtained WGS from **1**  Supplementary Tables

Genes (5): BRD1, BRPF3, BRPF1, MEAF6, PHF14
Column: 41525_2023_363_MOESM2_ESM.xlsx-Supplementary_Table_7-Unnamed_17; 41525_2023_363_MOESM2_ESM.xlsx-Supplementary_Table_7-Unnamed_53
Caption: We obtained WGS from **1**  Supplementary Tables

Genes (5): KDM7A, UTY, KDM6B, KDM6A, PHF8
Column: 41525_2023_363_MOESM2_ESM.xlsx-Supplementary_Table_7-Unnamed_18; 41525_2023_363_MOESM2_ESM.xlsx-Supplementary_Table_7-Unnamed_59
Caption: We obtained WGS from **1**  Supplementary Tables

Genes (17): EHMT2, MACROH2A1, ZNF304, EZHIP, BEND3, MTF2, SUPT6H, PHF19, GATA3, SUZ12, PHF1, CHD5, OGT, EHMT1, EZH2, EZH1, EED
Column: 41525_2023_363_MOESM2_ESM.xlsx-Supplementary_Table_7-Unnamed_19
Caption: We obtained WGS from **1**  Supplementary Tables

Paper: PMC10354062 (part 5 of 6)
